Paper: PMC11731307
Source: Rummagene, which extracts columns of genes from supplementary tables. Genes are given as human symbols even where the study used another organism, and not in the table's order.

Column: jo4c02471_si_001.pdf-20-C1
Genes (16): PLAC8 HSPB8 HMX1 C9 SUPT20H C4A FOXRED1 C2 RLN2 C6 BBS9 H1-0 C7 C3 C5 C12orf57

Column: jo4c02471_si_001.pdf-23-C1; jo4c02471_si_001.pdf-24-C1
Genes (15): PLAC8 HMX1 C3 C2 SUPT20H HM13 BBS9 RLN2 H1-0 C4A C6 C9 C12orf57 C5 C7

Column: jo4c02471_si_001.pdf-26-C2
Genes (11): BBS9 C4A PLAC8 SUPT20H C5 C9 TBL1XR1 C3 C7 C6 C12orf57
